Paper: PMC7903513
Source: Rummagene, which extracts columns of genes from supplementary tables. Genes are given as human symbols even where the study used another organism, and not in the table's order.

Column: CCR-16-285.nxml--Unnamed_0
Caption: **1**  Chemokines released by platelets and involved in ISR pathophysiologyCCL2CCL3 (MIP-1α)CCL5 (RANTES)CXCL1CXCL4 (PF4)CXCL5CXCL7CXCL8CXCL12 (SDF-1)
Genes (5): CXCL8, PPBP, CCL2, CXCL1, CXCL5
